Paper: PMC9708595 (part 9 of 25)
Source: Rummagene, which extracts columns of genes from supplementary tables. Genes are given as human symbols even where the study used another organism, and not in the table's order.

Column: 41380_2022_1621_MOESM2_ESM.xlsx-S1-gene_sets-Dopaminergic_Neuroblast
Caption: All **1**  Supplementary tables
Genes (1597): CEP78, ATP4B, ONECUT1, GTPBP1, KLHL35, ATP5MF-PTCD1, EPPK1, HCAR1, BMP3, CDK4, RFX3, RGMB, IQCJ, ELOVL3, EIF4G2, MAP4K5, SLC39A11, TXNRD1, LHX5, SHC3, NFYA, NKD2, DENND1B, TSPAN18, H4C1, PODXL2, BNC2, GFOD2, ZFP69, GLI2, UBTF, MYO1B, SLC30A2, NREP, ZC3H7B, RO60, ANKRD54, DCXR, NKAIN1, PARP11, PLSCR3, MT-ND4L, ZNF48, HOMER3, GTF3C6, MT-ND5, DLG5, RIN3, PPP1R18, ZNF217, CUBN, ZNF496, OARD1, SLC25A30, IMPG2, POU2AF1, CXCR4, HTRA4, KIN, SLC7A6, SUMO2, SNAPC3, STRA6, ILF2, MC1R, PTX4, PPP4C, IAPP, PCDHGC4, PNPLA3, BTK, HS3ST3B1, PASK, NANOS3, RNF182, EHMT1, TEAD1, HNRNPAB, MAGEB16, HAL, MATCAP1, NF2, COL5A3, ADAM8, GRID2IP, WDFY4, ALKBH4, PRDX2, NOVA1, SCHIP1, GPR137B, CPAP, RBM4, KATNIP, MT-ND4, CD1D, DNMT3B, FAM227A, SAMD10, MT-CO2, HIPK2, CATSPER2, ADGRG1, DCAF15, MROH8, PLOD2, SEMA4B, KIAA1755, NHLH1, MAP3K9, RNASEL, DCAF10, H3C8, CACNA1S, HYAL2, C8orf89, SRRM4, CCDC14, PPIP5K2, HCN4, UXS1, OR4E2, RBM45, MUS81, TEP1, C8orf48, DYNC2I1, PBX1, BAX, C1orf53, H2BC5, SLPI, SARM1, IRAK4, CDKN2AIP, FAT3, BACH2, POLA2, ZBED3, KCTD5, RPAP1, IGF2BP2, MAGI1, DCC, CAPN1, PIWIL1, ZNF827, GRPEL2, CD72, C3orf62, RP1L1, DRAXIN, EPS8L3, BRWD3, PDCL3, RAB30, LEFTY2, FEM1C, MT-ND1, ITGA11, SBK1, TEAD4, CLCNKA, NEK3, ZBTB39, INTS12, CKAP4, ZNF471, FANCA, CHD7, SRPRB, C3orf18, DISP1, NOTUM, PIK3R3, KLHDC8A, UBTD2, LLGL2, SLC44A3, DDIAS, MAML3, KDM6B, SERPINA11, NCBP3, HNRNPH3, EDARADD, DHTKD1, ZBTB12, PCDHGC3, YBX2, ZBTB6, CECR2, SAP30, LTBP2, MELTF, PRTG, GCM1, ZBTB10, PATZ1, EEF2, NUDT14, FZD4, ZNF3, PAQR3, DMRTB1, PAFAH1B3, RPF1, TRIM27, TNXB, SHH, PLXNA3, EIF4A1, TSPAN11, MARVELD3, THADA, EFNA2, MSH5, ADRA2B, AFF3, NOVA2, UBE4A, MARCHF3, SPSB4, NFRKB, PCBP4, MIDN, ABHD2, DHX58, TSPAN6, PRKRA, ZBTB34, MSC, ADGRA2, RBM6, EIF3D, RNF44, PDZRN4, PLXNB2, EMX2, SALL4, TG, WARS2, PRDM10, TLL2, CASP3, OGG1, SDC1, CWC22, NMS, N4BP2, PPP1R35, APAF1, METTL6, RBM15B, ARHGAP28, INTS15, OSGIN1, POLR1E, NLRC3, POLG2, ZNF316, NAP1L4, LRRC56, THUMPD3, MUC2, DPF2, OTX2, UNCX, IGF2BP1, PANX1, SKA2, ASTE1, ASF1B, SPAST, SLC24A1, SLC22A3, RPL18, SHROOM3, B3GNT4, ZNF689, RB1, PRR36, CCDC9, HLA-DOB, TMPO, ZNF821, GFRA1, SIX1, STMN1, NHLH2, C2orf76, INTS8, TP53INP1, INTS13, AVL9, DCP1B, NHSL3, SLC43A1, ZNF579, HELZ2, KDM5B, RUNX1T1, WDR90, NIPSNAP3A, TPMT, ARID3B, GSTM2, MAPK13, TRIM62, TGM1, MT-CO1, EZH2, FOXB1, PIK3CB, MYH4, PARP6, LIN7C, HES6, HIVEP1, SOX11, UPK3A, MC3R, ENKD1, BZW2, SLC16A13, GALNT12, SLX4IP, GPC2, DERA, DISC1, DMP1, BLOC1S3, HDAC7, FAT4, STAC3, MLLT1, BLK, NUDT15, E4F1, ZNF282, SH3PXD2B, ALMS1, DACT1, ARSI, GPX7, UBOX5, NIBAN2, CFAP58, SPDYA, ZNF717, HINFP, ZNF180, SYTL5, ADGRD1, COL7A1, LRFN4, FBXL19, LIPE, SMARCE1, ADAMTS9, HNRNPH1, ZNF410, MAGOHB, CR2, ANKRD10, MARCKSL1, ANO10, VCPIP1, BTF3L4, ZBTB8B, CCT6B, C1QL1, LMX1A, NTNG1, MT-CYB, PHF14, SH3BP2, PCDHA11, LRP8, TMC4, MCC, ZIK1, FAM221A, DPYSL3, CYP26C1, ELK4, ST6GAL1, TGDS, GAB2, MKRN3, ACTG1, MPZ, PKD1L3, MED22, PTPRCAP, ATP6V1E2, DAXX, AQR, RBPJ, OMP, MEX3B, DENND2A, TUSC1, CCDC177, ZFHX4, EPB42, KRT1, TKFC, RND3, ECI2, CKLF, NUP98, EFNB1, ARHGEF10L, NONO, FOXA2, SLCO2A1, ZFAND6, VASH1, RIBC1, ZFP37, RBL1, SH2D3C, IGSF9, NEUROG3, INSYN2B, E2F3, SLCO5A1, PTGER1, TWSG1, ACSM2A, ZAN, DMAP1, PSMB11, ZNF566, PLEKHM1, ABCA4, NCBP1, RPL39, WDR70, IKZF4, ANO5, PRR22, MICAL1, C1orf146, SLC38A2, STON2, JAK3, KLK7, GTF3C4, ENOX1, DVL3, PITX3, CYTIP, DCP1A, COLEC11, YTHDF2, CENPI, MED18, KRT79, RBBP4, SEC31B, ZNF184, MTG2, SVEP1, UHRF1, KCNN1, PPP2R3A, KLC4, RAD9B, FOXO3, TAF5L, ZNF25, MBL2, TMEM200A, ZNF629, TTC24, MSANTD3, PPP4R1, RPL18A, LRTM1, ZNF608, ZSWIM8, ING1, TET3, IGLON5, SCAF4, KLF11, PYGL, DHX33, SRSF7, LMBR1L, TFPT, AGER, TRMT13, DDX23, GALE, LHX4, MAB21L1, BAHCC1, ARMCX6, BTF3, WDR62, IQCK, PCYOX1L, MLH1, YPEL1, PHLDB2, MUTYH, EXOSC6, ANO2, PRSS33, CFAP43, SLC25A24, BAZ1A, TRIOBP, ATF7IP, DCHS1, RPGRIP1L, EYA1, KLHL3, RAB43, DVL2, NFIL3, NEMP1, FST, CDC42EP3, NOXRED1, TNFRSF8, CHL1, FRK, HYLS1, RPS20, PBX3, QTRT1, SCAND1, RPA3, RBM38, CDKAL1, SLC26A3, TMEM116, CILP2, DBN1, NAIP, EEF1A1, ZNF618, TOX2, WNT1, SYNE2, SLC16A10, NDUFAF6, MAP2, CSRP2, TRIM28, KIF27, C1orf159, MT-ND6, PDE12, ALG10, RNF114, SEMA4C, NAPSA, BST1, BMF, TRPM1, SLCO1A2, ELK1, COMMD2, KDM3B, UBE2E3, NFATC4, DPAGT1, NXN, SCGB3A1, RACK1, KLHL11, PHLDB1, VCAN, MT-ND3, ANKRD13B, IER5L, AHCTF1, RASSF7, ZNF775, SOWAHB, EN1, PTPRS, SYT15, WDTC1, ZNF583, GNAT1, PTRH1, TINF2, DOCK7, PIGO, PCDHA7, CAPN10, UBXN7, TTC16, AP3S2, FBXO17, ARHGAP17, MED17, STMN2, ELOF1, TMEM44, PCDHGA9, PTPN20, PHC1, PDE11A, RNF122, ACTG2, H2AC25, DDI2, NME6, HPS1, CLMP, YBX1, ALDH16A1, GPSM1, ZNF462, TGFBR1, BLOC1S4, FNIP2, NOD2, VAV3, UGT1A3, HCFC1, SNTG2, FDFT1, CTTNBP2NL, MED16, CEP170, PCDHGA7, LENG1, TMEM35A, MINAR1, NXPH3, RILP, HIC2, PRTN3, KCNH4, CA5B, ITGAD, RAVER1, FGD6, CNN3, MSI1, SUPT16H, USP22, GNAI3, ZBTB7C, PITX2, BROX, ERICH3, CACNA1H, ANGPTL1, UPB1, NPC1L1, LYPLA2, RPUSD2, NT5DC2, MTHFR, DDB2, CCDC120, GAS2, QSER1, KIF26A, STAB2, PTGIR, BRD1, KCNA3, POU6F1, SAFB2, MDM4, TSGA10, CLEC4F, ATPSCKMT, SCRN2, SOST, PDZRN3, DCLK2, MT-ND2, ZFP3, ZBTB41, WDFY2, SPAG1, ACTL9, ARK2C, POGK, UNC13D, ARHGEF37, MAP1B, RPGR, EBF3, PRDM9, FAM78A, FREM1, CNPY1, ZFTA, FSCN1, CFB, SSC5D, E2F7, SRSF3, PDE1C, MVD, PXYLP1, RFC3, GNMT, ELAVL3, CDHR2, ADH5, REM2, IL18BP, PDE3B, RAD54L2, SAXO6, ZNF518B, MDFI, ROBO1, UNC45B, SOCS2, MED10, TMEM39B, SERINC2, VIPR2, TMEM207, PTPN9, KHDRBS1, DPYSL4, LHX1, CAMSAP1, ZNF208, TRIM67, P2RX1, EGR3, DUS2, PID1, METTL13, TRIM13, ZNF280D, CHRM5, ING4, GEMIN7, SPI1, EIF3E, LSS, CIRBP, NR0B1, WDR20, ENOX2, EFCAB7, CEP72, SEPTIN5, ZFHX2, ZNF454, CCAR2, FBRSL1, RTP1, NBEAL2, TOX, GCKR, VPS9D1, WDR27, STAT5A, MMP11, B4GALT3, PCDHGA3, DIAPH1, DLL1, SCAPER, TAX1BP3, KNOP1, MYCL, CCR5, CELSR3, HCRTR2, AGO4, EXT2, ITGB1BP2, USP49, KNCN, TERT, ROPN1L, RNF10, ABCC3, PLCG1, RHBDD1, CHAF1B, XIRP1, TFAP4, ZNF250, AUTS2, DEAF1, ZBTB5, METTL4, TCP11L1, CCDC63, OPRM1, AMER3, EXO5, OXGR1, MISP, ARID3C, TMEM72, CNPPD1, HYDIN, MMP9, SLC25A47, STX19, SBF1, PCDHB16, PCDHA12, ZNF266, PRR12, SMARCAD1, MAP3K13, LRRC46, RPS9, IL1R1, CSNK1E, DCAKD, GNB1L, EGF, NFATC3, OCA2, SLC22A15, FAM171A2, STK32B, FOXA1, GLCE, AOC2, DIPK2B, WIZ, MAU2, MMP19, PRPF38A, BACH1, ADAMTS5, ZNF146, RBFOX2, SCTR, CCDC38, SLC25A25, SH2D2A, SCRT2, AVPR1A, ST8SIA2, CMTM7, FAM53A, ZNF385C, ANAPC5, ZNF366, CPNE1, SRRD, RBM12, PCDHA10, CCSER1, ZNF691, ARHGAP35, REM1, KLC3, ZNF414, SPMIP4, TRA2A, SAMD14, RAPSN, FMO5, NXPH4, MTSS1, PCED1B, H4C11, POU4F2, SYT14, KCP, SLC3A1, P2RX3, TMEM132A, CCDC142, MBLAC1, NDST3, FHIT, CBLB, RANBP10, YY2, WNT5A, PTPN1, MEX3D, EBF2, UNG, ZFYVE1, MKNK2, PLAA, HES7, ASAH2, PODN, PTPRF, MAML1, GNB3, FAM89B, FGD4, LRRN3, AKAP13, FFAR2, SMAD1, C1QL4, TEX30, FABP5, SIAH3, DIS3, ZNF423, JADE3, REXO1, B3GAT1, C5, CAPN3, HSPB9, IL27RA, SNCA, CDC14A, CPSF4, DOK6, RHOBTB3, CDH26, KIF26B, LRFN1, FBXO30, SH2B2, TLE1, FASTKD5, KCNH8, FOXD2, GCK, FZD8, H3C6, DLL3, FBXL14, ARFIP2, CCDC28B, CHRNA6, FAM20C, FKBP7, KIFC3, PIGX, FJX1, TUBB3, SCARF1, MFNG, IGF2BP3, DDX5, ZNF428, HNRNPM, MYBL2, CNOT6, RBM4B, RAB42, SASS6, ZNF711, TBC1D16, PKD1L2, PLA2G4D, ZBTB37, KCNJ15, POU2F2, EFCAB11, ACTR5, LDB1, TNNI3, KCNK9, SCYL2, ZFHX3, CYP2S1, ZNF319, ST18, JHY, SNCAIP, KDM1A, ALKBH8, PRDM12, GPR161, LSM14B, TES, WNT9B, NYNRIN, NYX, INIP, SLC17A6, ZNF768, PAK5, TLCD3B, TTN, MEIS3, NINL, CCDC102A, NR2C1, SOX12, C1orf94, TUBB, NAT1, ZNF426, EN2, GPR84, CLDN23, ITPKC, EPC1, CNGB3, SMG5, ELF2, TRAF4, CBX2, PKN1, TIGD4, POLR2A, CDK5RAP2, FAM111A, RBMX, WBP1, GTF2IRD1, EBF1, NNAT, PIRT, SMARCD1, HDIP1, SLC5A11, FAM204A, NEUROG2, WDHD1, PDZD7, TTLL12, NASP, TMLHE, ACACA, DYRK3, RHOBTB1, EML4, PLA2G6, CCDC57, ELAVL1, DMRTA1, UHMK1, MAP3K1, METTL25, RAB31, CHFR, ALKBH1, CDK14, ZNF786, RPIA, CYTH2, GPR141, ARV1, DDX19A, ATP2C2, SOBP, NFYB, BCL7C, BRICD5, UBIAD1, SP4, HMGN1, ZNF799, ITGAE, SLCO4A1, MAGOH, ZDHHC18, ZFP82, APC2, DTX2, TWIST1, EPB41L4A, SFPQ, NRP2, LSMEM1, RASSF4, SEMA6C, EVA1C, TMEM163, THOC6, DCX, FSCN2, CDAN1, SHANK1, PABPC5, NUP88, RALGPS1, CSRNP2, LY75, ADGRA3, ANKRD37, SHD, STYXL1, ARL10, PDIA5, RNF2, SBNO2, PIGR, UPP1, CDCA4, TELO2, SGPL1, NEUROD1, EPCAM, DSE, ITGA2, ASXL3, ZNF558, TTC28, OTUD3, HAUS7, SPMAP2L, NAV3, ARHGAP21, BPIFB3, GLIPR2, SERTAD2, ZSCAN20, PTPN23, NOL11, DHCR7, EP400, PPP6R1, DOK2, ECT2L, PPP1R14B, ZNF654, TM4SF5, A2M, CTBP1, AGBL1, GUCY2C, RNF217, SH3BGRL, ZSCAN21, TRIM15, RMI1, LNX2, SLC7A11, DDC, MAPKAPK5, PRMT6, C8orf76, CFAP157, FZD3, PLEKHJ1, ACVR2B, PGLYRP2, IGSF3, NKAIN4, ZNF277, CSRNP3, ACACB, NTN1, IL20RA, CHI3L1, TTF2, SHF, LRRD1, COX16, LPIN3, TP53, NRG4, CACNA1G, TNFRSF17, RABEP2, STAR, H2BC3, CERS6, PRPF3, TMEM168, MYO18B, UBALD2, PIK3AP1, COL6A6, SOX4, PGAP3, POP4, TRMO, FPGS, ZNF761, RHOV, TLE3, ZFAND1, RPL22, KCNK10, MED27, NATD1, TXNDC9, CALCRL, TMPRSS9, SEMA3F, RPL35, AOC1, PTGIS, CRMP1, PLSCR1, EPN3, MMP24, USP3, CAND2, CHERP, HSF2, ZNF18, NUP93, TOX3, HOMER2, ADPRHL1, PLPPR3, IL17RE, ZFP90, ST8SIA1, KLHL20, ENAH, MUC5B, NFATC2IP, PKDREJ, NRM, PRSS55, CHGB, TRIM45, SLC26A6, SIGLEC9, PLA2G4B, DEDD2, RLF, TMEM86B, RNF38, GPR179, FHDC1, ZCCHC3, HNRNPA2B1, SCX, L3MBTL4, ADAMTS19, PCDHGA12, ZNF408, SKIDA1, TM7SF2, SEC16B, AGRN, KDM4A, H3C2, GRAMD1A, CHD4, PHF21A, ACIN1, IRX1, ZNF334, CACNA1B, NKD1, UCP3, SRC, LCMT2, MFAP3, VASH2, XKR8, MYB, MIMS2, VGLL2, WDR5B, FAM161A, ZBTB2, DUSP5, ERICH4, MKRN1, BRD8, SHC2, MYT1, WNK2, EDEM1, TUBB2B, SHKBP1, SAMD4B, DCAF5, ARMC10, CHSY1, PLEKHO1, PDE5A, ELMO1, ZNF606, NKX2-6, TCTN1, IDH1, CLK3, UBAP2, PRKX, C3orf70, TOP3B, GLIS2, CRACR2B, CARD6, CSK, UBE3D, MAGI3, CEBPG, ANKMY1, SLC25A41, ARHGAP33, GTPBP8, PLGRKT, BCL9, SRSF4, ZNF664, PIK3CD, HNRNPA0, THUMPD2, ZPBP, AGXT, KCNK5, SAMD11, DPF3, ATP6V0A4, SLC29A4, UNK, LIMK1, KANSL1L, TP53I11, PRSS53, CTNNA2, CHTF8, MARVELD2, FAM163A, SMARCC2, PPAN, ZNF646, SPTA1, CAGE1, MORC1, GPR20, GNG2, HLCS, SCRT1, PRSS38, TSEN54, MXD4, CACUL1, MOGAT1, ERBB4, ZNF703, E2F4, MFAP2, GADD45A, AMIGO3, RPS18, DYDC2, SDK2, FBXL7, FAAP100, PCDHGA10, CD79A, APOBEC2, AKR1B10, SLC24A5, SLC44A2, ZNF397, BEND5, WDR3, NUMA1, ALDH1L2, RNF138, DDX21, CEP250, GEMIN8, TNPO1, CACHD1, ZNF341, CD276, SYCE1, GRM2, SOX18, SYCP2, NTN4, GLB1L, WNT7B, KLHL1, RPS12, AKT1, RBM41, ZNF362, DUSP4, KYAT1, MBTD1, MYPN, LMNB1, ZNF219, LMNB2, MTUS1, SESTD1, DDAH2, MPPED2, MT-ATP6, B9D2, NUBP1, TRA2B, CBLN1, ADGRV1, CORO6, DRC10, WSB1, ENPP3, ST7, MTHFD2L, TRIM6, USP12, IGFBPL1, HEPACAM2, MAMDC4, SYNCRIP, ZNF22, ASCC2, TCF12, CHRNA7, INSM1, GHSR, CARHSP1, PPP1R26, TUBA1A, TRIB2, AMT, MTCL2, TFAP2D, MAP4K4, NEIL3, ARL5B, ZNF585A, ZNF513, PRDM4, PPIE, RCOR2, PCGF2, SLC10A3, ZBTB49, CAST, ARID3A, ZNF516, ADAM30, HUS1, ZNF627, NACC1, MT-CO3, VPREB3, SMC1B, ASPDH, NADSYN1, POLR1H, MVB12B, DPYSL5, STK36, FGD1, TRABD2B, HNRNPK, DMRTA2, SPIRE2, HELQ, LRCH2, B3GNT5, ACTL6A, HHIPL2, PDE6A, WDR55, KLF7, MN1, TIGD3, MACROH2A2, AFAP1, ERH, SLC23A1, RBPMS2, CBFA2T3, NR4A2, NYAP1, NKIRAS2, USB1, ATXN7L2, GTF3C2, C1orf226, PARD3, C8orf88, KIF21B, HSPBAP1, SYTL1, ELAVL2, ZNF536, LRRC25, CPS1, BARHL1, PDP2, WBP1L, ARHGAP30, FCGBP, EPB41L4B, GPR85, ATAT1, MROH2A, DBNDD1, POU2F1, RPL7, SPEM1, NAALAD2, ADGB, ZNF609, USP42, JARID2, TRIM31, TTC21A, CRTC3, CXADR, UBN2, KRT26, WNT10B, IBTK, UBE2R2, IREB2, ANKRD23, HNRNPDL, PHF21B, AGBL5, HHIPL1, ADAMTS7, KCTD15, MICALL2, PROKR1, METTL3, NOL4L, SIT1, KLF12, EPHB2, AMBN, SSBP3, ARG2, CTBP2, ZC3HAV1L, ZFP41, PLXNB1, SLC25A53, CHST7, TAB3, COL6A5, F2R, SREBF2, CLIP2, CABP5, UBE2S, MGME1, SLA2, SERTAD3, MTHFSD, OSBPL5, ACVR1, ZNF251, CCNG2, KCNH6, ANO8, HS3ST3A1, MYBPC1, NDC1, CCR6, PHF6, TRIM36, TIA1, PSAPL1, SEPTIN1, MASP2, FGF6, PALM, MEX3A, ELOVL2, ACER2, ADAMTS18, NUDT3, EFR3B, MNT, MPLKIP, C12orf56, ALG12, ARMC2, GIPR, CHKB, SFXN2, ZNF710, MBD3, PNMA1, PALB2, MID1, H3-5, UNC119, GJC1, MYEF2, POU4F1, RAB44, ICOS, FGF16, POU3F4, SEMA5B, FZD2, MAP3K14, EPB41

Column: 41380_2022_1621_MOESM2_ESM.xlsx-S1-gene_sets-Embryonic_Dopaminergic_Neuron
Caption: All **1**  Supplementary tables
Genes (1596): SMURF1, DPH2, METTL21C, WDR44, FAT4, SYT17, BEND7, IL5RA, GLYCTK, CAPN15, CDH23, SEPTIN1, MORN4, CDCA4, FFAR2, EIF4A1, SLC38A4, MYO18B, SMURF2, CCDC110, MT-ND1, TOX, CDKL3, IL18BP, PPP1R37, TUBB3, DIO3, EPN3, NHLH2, PCDHB6, SCN3A, DOK4, WDR31, SLC22A13, CPSF4, MOCS3, DSCAM, CRB1, SLC27A3, TMEM74B, ARHGAP4, NCMAP, PCDHA11, IKZF4, ICOS, MED12, RBP3, GBF1, SGMS2, HFM1, ATAD2B, GPR173, IBTK, XDH, PLA2G4B, ZC3H10, MFAP2, TP53BP1, RPL30, TMEM238, PRDM9, PAPPA2, ACP7, PPIL1, SBK1, FITM2, KLHL36, ERICH4, TTLL4, FAN1, TMEM267, PLEKHJ1, LRP8, SYTL1, PLEKHA8, MARCHF10, SRSF3, CCDC28B, SELP, WDR62, ANO10, MPL, GCH1, TMEM35A, ANO8, KRT39, PTGER1, DHX57, L3HYPDH, MT-ND2, FANCE, ZNF202, MOSPD1, ELAVL3, PIRT, ARHGAP28, TGM5, KCNH4, MGST2, ZNF22, MED11, TAF8, BHLHE23, TMEM81, TH, KLF8, PKHD1, MMGT1, CES4A, CHRNB3, ACRBP, CCDC150, EPPK1, SCN11A, SAMD7, ANKS1A, CEP170, PHC1, RDH10, MSANTD3, KLHL15, KLHL35, FLNC, TCP11L1, PPFIA3, DOCK7, AIM2, CYP11A1, CDH4, VOPP1, SSH2, NFATC4, PRMT9, CGN, TMEM145, SLCO2A1, B3GAT2, PAQR3, ARFRP1, RPS5, BEND4, SNAPC3, RPS6KA6, OFD1, MARCHF9, NHS, ZNF503, PKIA, DPYSL5, GRAMD1A, C16orf46, SCN9A, ALDH1A1, SUMO2, RBM4, TMEM236, LATS1, KIF14, PRR16, DYRK2, FAM124B, JPH2, H2BC11, FEM1B, MLLT3, SLC15A5, CABYR, TDRD3, NFE2L3, SSBP3, C3, MC1R, PEMT, MAP7D3, SCNN1A, DCC, YPEL1, VAV2, ZSWIM5, HEMK1, SLC43A1, XPO4, TTN, EEF1E1, ADAT3, PRKAR2B, MARCHF3, COTL1, IRX4, BTNL2, RALGPS2, POU6F1, CEP192, RANBP17, PPIP5K2, PTPN1, COL8A2, KCTD15, ARMC10, SOX6, BNC2, STK32B, TINAG, ZFTA, SLC16A13, PFKFB3, ALKBH1, SLAMF8, STAP1, VASH2, JAKMIP2, NKX6-1, DTHD1, CCDC112, CACNG4, UNCX, SEC31B, ZC3H7B, TMEM51, B3GNT7, DNAAF1, TFCP2L1, LMX1B, OR2AG2, ZNF790, PPP4R1, BANF2, LHX9, WDR5B, ZIK1, GAP43, LEFTY2, TCEANC, SHTN1, RGS3, RPS19, ST8SIA2, STMN2, TMEM216, ZNF606, CUBN, GNAI3, ARHGAP42, UCN3, FGF13, EHMT1, ADGRG3, CHAF1B, IHH, ZNF250, SMC1B, PARP16, MRGBP, REEP4, MAP2, MBLAC1, MATCAP1, NUP54, MT-CO1, NEIL1, NLN, LAT2, SNRPN, TRPM1, CHRNB2, NHLRC3, THG1L, NTN3, MSH3, DHRS13, STYK1, UBE2D1, WSB1, SERINC2, KHDRBS1, PPP1R18, RAD54L2, STAT5A, ZBTB8B, CKLF, MAB21L3, FAM170A, TTLL1, ORMDL1, H3-5, HDAC6, SHROOM3, SLC12A3, GPR27, EBF2, BPIFB1, TIGD5, TLR5, GPR143, TMEM266, CAMSAP1, RHEBL1, ELF4, ST8SIA4, KIAA0753, PIK3C2G, FBLIM1, SPMIP9, DUSP18, ZNF208, MAB21L2, NKD2, CCDC184, KANSL2, GPC2, CBLN4, PITX2, SATL1, FAM209B, ZC3H3, SLC25A17, VARS2, ZBTB45, FKBP5, FBXO46, FAM117B, DDC, AGBL5, RBM6, TWIST2, CACTIN, ZBTB41, PANX1, SPATA9, RNF2, MAP4K4, TPO, RIMKLA, IL31RA, INA, GTPBP3, SLC35D3, DCTPP1, RAG1, ATP4A, CHST10, ARRDC2, ERC2, CMTR2, RPL35, ASH2L, ATP8B3, ZNF784, SAPCD1, APOBEC2, NT5DC2, SYNE2, DMPK, CUEDC1, SAMD3, RAB11FIP1, MFAP3, FAM227A, DDAH2, CDC23, TECTA, EIF3L, GBGT1, CCDC9, VPS37D, KIF21B, DUSP4, ACACB, ILDR1, GPX5, BTLA, KRT8, KCNN4, FAM171A2, JAML, GLIPR2, IL12RB2, PLCXD3, RP1L1, TSPAN6, SEMA6C, FAM107B, GPNMB, TDRD1, CCDC38, EXO5, ZNRF1, FGF16, GDF11, C6orf118, MYH1, PXYLP1, ISG20L2, SCAPER, AOAH, ROBO1, OR4D10, JHY, POLR3B, MUTYH, IGLON5, FAM217A, RHBDL2, NATD1, REV3L, CHL1, RPSA, PARP14, SHQ1, CTNND1, TAT, FBXL13, STON2, ZMYND19, MAPRE1, SHCBP1L, CRY1, ARMCX6, PLCZ1, IGSF9, PCDHB16, TRIOBP, SAMD10, HMGN1, TBC1D23, ADAMTS13, NSD2, NOBOX, MS4A15, AGAP1, NOP53, GAB2, TRIP13, ELOVL2, ZNF628, TRIB2, CEP72, ADCY10, MT-CYB, CCSER1, CHRNA6, NTF3, SURF6, SNCAIP, SLAMF1, B3GALT1, PEX12, RPL7, GART, NFIL3, TRIM13, POM121L2, DPY19L2, MIDN, KHDRBS2, RPL7A, CYP4X1, OAS3, SLC10A4, FMO4, NAPSA, PLGRKT, AMER3, TBC1D25, BNIP1, NYX, NFKBIL1, SLC38A8, SENP1, VAT1, PROB1, KIDINS220, SEMA4B, DCAKD, FSD2, MUS81, PDE11A, DPF3, CACHD1, CNTNAP4, VASH1, IGF2BP2, SNAI2, GCKR, MT-ATP6, SLC18A1, EBI3, LY75, CXADR, ZBTB40, PNLDC1, OR51B2, MARK4, IKZF1, MYO7B, ACTG1, PON1, CHMP1A, MED18, UBTD2, UCHL3, PCBP4, ANKMY1, TGM1, FOXP4, EPHA10, NEK3, RGSL1, EIF3F, ACSM2A, TUBB6, MSI1, BMAL2, NTHL1, VPS72, NCAM1, SLC39A4, HHIPL1, PCDHGA9, C9, AMER1, ZNF324, CPLX4, SESTD1, FOXA2, NFRKB, FRMD4B, TM6SF2, MPZL1, ZNF799, COL6A6, WNK3, TFAP2B, DNAH2, SGF29, C12orf56, LRAT, POU2F1, MVB12B, MSANTD1, AOC2, H2AC1, STAT2, SOX12, MMP24, HAS3, PTPN22, RALY, AUTS2, NR4A3, YBX1, GRID2IP, SPEF1, PLIN2, POU2F2, ACTL6B, COL4A4, DCX, ANAPC7, TNNI3, KIAA1549, STRIP1, PLXNA4, TFAP2D, TMEFF1, PPRC1, SRL, SMARCC1, LYPLA2, PALM, GPR139, NOL4L, ZC3HAV1, ASPRV1, CFAP96, H2BC5, MMEL1, TOPAZ1, ZNF768, DSG2, RPGR, BNIP5, KCNIP4, MACROH2A2, C19orf67, SLC44A5, BEND3, PIGX, HOXB9, EDC3, ANKK1, DORIP1, ASTE1, SLC22A15, IDH1, OR10W1, CDH8, REP15, BACH2, ZNF512, ST14, GSDMA, ARHGEF40, HELB, KLK15, TSG101, CEP128, GATAD2A, GOLM1, PFKFB1, LBH, MCC, ZFP2, ZC3H8, CPLANE2, CRCP, XPA, CCNT1, CASR, RNF126, EPB41L5, MAPK13, RAP1B, SYTL3, VWCE, RBFOX2, TTC28, SCML4, CCDC14, DLL3, PXDN, GTPBP10, KRT40, CRYBA2, SEMA3F, DSC2, SLC6A3, POU3F4, P3H2, EIF4EBP3, MED25, TRIM39, SLC17A8, CNPY1, RNF182, ABLIM3, ATP1A4, ECT2L, PRELID2, WDR13, MAPT, ARG2, MAMDC4, CLP1, TWIST1, SLCO4C1, SRGAP1, TRAPPC14, SDC1, PIEZO2, TRIM16, ACTRT3, PTPN21, MARCKSL1, NUP43, PCID2, KCNG1, MOB3A, TTLL6, ARHGAP33, PPP1R14B, CDHR2, MYH7, FBXL12, ABHD17C, LEFTY1, OTX2, TSTD1, PGLS, PARP11, ITGA10, CLMB, ZNF253, ZNF865, PATL2, TMEM52, FER1L5, MTARC1, RAB30, TUBB, PCDHB11, FSD1L, KATNIP, PRSS22, ZNF627, SLC4A11, FOXN4, RAF1, SAG, ZFP14, ICE1, BBC3, KCTD5, RABEP2, DSC3, ANKRD23, AP5B1, LRCH2, STRA6, NOXA1, GLI2, SH3PXD2B, PLXNB1, DET1, DCAF15, SHISA2, PHF21A, TNFSF8, OLIG3, BRCA1, LIN7C, MAPK7, RGS9BP, STK36, DRC4, EPB41L4A, TXNDC11, GMNC, SNX8, PLA2G6, AGER, SIRT6, INSYN2B, OOEP, UNK, FBXO30, ZNF174, SVBP, UBFD1, TRABD2B, PRIM1, P2RX3, MNMIP1, LIMK2, CDC42EP3, PRPF38A, OLR1, TTC9C, FOXB1, RSBN1, CACNB3, ZC4H2, DPYSL2, NIPSNAP3A, NBEAL2, LSS, TRMT44, PASK, ATP12A, DBN1, EEF1A1, LSP1, AFF3, HPN, PRIMA1, GREB1, DNAH9, CPS1, CHRNA4, PAPLN, BRME1, SEZ6L, FMO5, PRKX, RIOK1, L3MBTL3, ZNF526, KCNK5, ZNF316, MEFV, KASH5, TMEM207, E2F7, MT-ND5, RNF24, LRRC39, DZIP1, SNCA, WDR48, MAP4K1, AFAP1, ADARB2, PPEF2, TMLHE, DNA2, PACRGL, E4F1, PCDHA9, SPRED3, AGO4, PHF6, YEATS4, FCRL5, PLXNA1, MC3R, GRTP1, CARM1, ATF7, CKAP4, FBXW9, RGS22, DMBT1, HEBP2, MYO19, WDR4, KBTBD12, TPK1, NXPH3, RTL1, CACNA1H, CASQ1, AGXT2, STAT4, STRC, DMRTB1, DICER1, ADGRA2, ZNF213, SCMH1, MYO16, FASLG, ZNF184, DVL3, PBX3, MYT1, SLC5A12, PAFAH1B3, SH3BP5, EXOC3L4, AGBL1, TPGS2, L3MBTL4, CBX2, OR52L1, FGD3, LHFPL2, TRAFD1, TBC1D16, TGFBR1, XIRP1, APTX, IL1RN, FREM2, ATF6B, RALGPS1, EPB41L4B, DPYSL3, NRBP1, SLC9C1, ROPN1L, TUBA1A, STX19, MEX3A, PTK7, ANAPC5, MEX3D, SRC, GRIP2, USP49, PRDM8, ZNF212, SH2B2, METTL25, IQCB1, TUBB2B, SP140, IQCJ, RNF32, SP4, PSD4, TMEM255A, KDM4A, CACNA1S, RAD51B, ADGRL2, HNRNPR, TMTC4, EEF2, ZNF697, PRRC1, ARVCF, RPL37A, NMRAL1, SLC2A4, RAD9A, ZNF618, SERPINE3, ZAN, RACK1, MARCHF11, ALKBH4, DDX39A, PSD, LRRC8B, ASCL4, PKD1L2, ANKRD13B, PCDHA3, PLCH1, EOMES, MICALL2, PTPRU, BAZ1A, TRIT1, HYLS1, C5orf52, ARHGEF33, UNC13D, ZNF512B, PIK3CD, SEMA4G, CAND2, ZNF471, ZNF7, MKRN3, RAB3D, PRR36, AADAT, UBAP2, ONECUT1, RALGAPA2, GNG2, NXN, TRAF4, ZFP57, ZNF786, GTF2IRD1, EPS15L1, WTAP, FDFT1, DPH1, ZNF319, SMARCB1, ZNF423, CAMSAP3, ZNF263, HMX3, DNAJC12, HOMER2, BAK1, CPZ, SELE, SARM1, CACNG8, EFNA2, PDE4C, RET, CRMP1, CAMK1G, ZNF286A, PITX3, PBX1, NT5C3A, GABRR2, XKR9, ZFP41, IGFBP3, WIZ, ZFP90, TMEM196, BEND5, ACOT1, YBX2, CHST6, DSC1, SLC24A5, RIMS3, IGSF3, DENND2C, EZH2, HLA-DQA1, RLF, STK33, PRDM10, UNC13B, TTLL12, EGFL6, RRAS2, TP73, PLSCR1, CLIC6, HNRNPAB, NOVA2, TNNI1, KCNJ15, ALPK3, HUS1, ZDHHC7, HYKK, LY9, NUBP1, CSNK1D, S100PBP, LRRC75B, E2F4, TTC22, TES, TNXB, PYCR1, MRPL34, DACT1, METTL17, TAF5L, RRAGB, EN1, TMEM44, ZNF449, CSK, RPS20, PI16, CCR9, KCNK9, WDHD1, LRRC3, ADGB, SEMA4C, SYCE1, NUP210L, ZMIZ1, FBXO27, MTHFD2, STMN1, GRIK3, SLC25A41, RBMX, DHX37, TARBP1, BCOR, FDXR, DLEC1, RAB43, USP51, ODAD4, ZBTB39, KIAA1328, MYEF2, CFAP107, F2R, ACOT8, RBM4B, RHBG, CCDC88C, PLXNB2, ZFHX4, AJAP1, KANK4, BEST2, THOC6, TRIM42, FHIT, SPIRE2, FSD1, RPL39, MEI1, OR1L6, CCNJ, NF2, BAX, ITGAL, RNF152, PLEKHA5, TFAP2A, CTIF, ZNF579, COL24A1, GPR21, AIPL1, ALKBH8, CACNA1F, FUT2, ATP6V0D2, ELF2, ZBTB34, DNASE1, TNFRSF10A, OPTC, ZNF569, CDC25A, NAP1L4, MPPED2, PLA2G4D, ZNF287, DCLRE1A, NXPH4, IQCE, CSRP2, TLL1, MROH7, BIN2, PCDHGB1, MID1, INSM1, HNRNPH1, PROCA1, APC2, TTC5, TOX3, MARVELD3, ZNF189, CCDC120, RCOR2, DYNC2I2, HDX, PLA2G4E, KDM6B, PCDHB2, SMPD3, PLEKHG4, STC1, GPR52, ING4, ATP7B, ZNHIT6, MTCL2, CETN1, SCRT2, ERN2, ZBTB42, ANAPC1, ZNF558, PARD6G, SACK1H, DNMT3B, KDM2B, HNF4G, LEPROT, TCF12, COL8A1, ADAD2, SDC3, C5orf47, ONECUT2, ZNF496, VDR, NR4A2, TAF15, TNPO1, CFAP221, PDE9A, SLCO5A1, BCL2L15, KLF7, KCNRG, ZBTB14, ZNF282, RFC3, GDPD5, SOX11, PLAC8, C1RL, PPP1R17, SLC7A11, ERCC2, NUDT1, SDK1, NEMP2, ZZZ3, CARHSP1, PIGR, SLC4A5, DHX34, STEAP1, EBF3, MT-ND4L, CCAR2, CASP3, KPLCE, HOOK1, TAF4, LMNB1, FAM110A, CHRNA7, CD276, DERA, EBF1, MTG2, PSD2, GNG10, JAZF1, NTN1, MTSS1, WBP1, MED4, CYTIP, PHF2, HIPK2, CXXC4, LRWD1, ALG10, SLC17A2, MT-ND3, JCHAIN, SLC25A32, HAUS7, UPRT, HMX2, ZFHX2, PDZRN4, SERTAD4, MASP2, GRPEL2, ANO5, NEU3, CEP70, SLAIN2, APOBEC3B, SH3BP2, HAL, FAM89B, PWP1, TOX2, RAVER1, DLK2, NREP, NEIL2, AVPR1A, GTF3C4, SFN, TREML2, ALDH1L2, CLDN23, ZNF362, C17orf100, MELTF, RASSF1, KHDC3L, MYOZ3, BNC1, CHRNA3, NAV1, PDIA5, VCAN, PABPC5, TET3, NKIRAS2, NINL, KRT26, ADAMTS19, PCGF2, GFOD2, RPS26, TRPA1, SRRM4, DHX58, GABRR1, MATCAP2, CORO1C, TVP23A, PLXNA3, HSPBAP1, SYNCRIP, TMEM209, JAK3, OR4E2, ZFYVE16, LAT, FAM167A, LSM11, GUCY2C, RPS19BP1, SOX4, GNAT2, MED22, ETNK2, BOK, AVIL, TBX15, CTNNA2, HECW1, ADPRHL1, CCDC87, GFRA1, NEUROG2, ACVR2B, SLC12A7, DPP3, CLDN1, EPHA2, SOCS2, ABCA7, CELSR3, LRFN3, ZNF775, P2RX5, DPYSL4, ABCD1, EIF4EBP1, MT-ND4, RPS10, IL21R, ZNF629, TMEM17, SPRYD4, LY6D, TRIM24, HIC2, ANKS6, PLPPR3, IGF2BP1, ADA, PTCH2, DMRTA1, MAPK1IP1L, MLLT1, B3GNT5, TRIM67, ZBTB7C, MRPL50, TOP3A, KCND3, SLC22A5, ADAM8, ARHGEF10L, CCDC77, SMARCC2, MMP23B, RPS6KA3, NEURL1B, GPRIN1, SPATA32, PIWIL1, SMIM22, KLF11, PCGF3, LRRN3, NUP35, NKAPL, HEPACAM2, KCNH6, TCF3, PIGW, SH2D7, RPLP0, H4C8, C8G, KNTC1, NSUN5, RBM42, CLDN17, MTNAP1, SLC12A1, ALDH18A1, HJV, CDR2, HCN4, SZT2, DNMT1, CSNK1E, ANGEL1, ZBTB5, GON7, AVEN, RASEF, PTBP2, BST1, NRP2, TOP2B, IBSP, ALOX15B, TNK1, FRAS1, EPHB2, KDM1A, GATA2, CCT6B, MYH2, LRRD1, PRSS12, GNB3, BZW2, TUBE1, CIRBP, NNAT, EIF4G2, ZCCHC12, TDRD5, EPB41, OXGR1, LPAR2, CD79A, PDP2, HHAT, FOXA1, NKAIN1, FARP1, RAC3, BFSP1, TSGA10, EN2, SLC18A2, SEMA5B, FGA, PFN3, NPHS1, DENND2A, ITGB7, LMBR1L, BACH1, ZBTB49, SPTLC3, TLE2, PKNOX2, TMEM26, INVS, GPR151, HES6, WDR89, KCNK10, WDR27, TMPRSS6, RNASEL, NME6, LRTM1, ENTREP2, RAD9B, CILP2, MYCL, IL20RA, PRRT4, FAM181A, RPIA, ESRP1, LMX1A, POLM, USH2A, ZNF428, URB1, ZNF521, SPSB4, RASSF6, RIMKLB, FRMD4A, CCDC6, TLE3, ZSCAN12, ALDH16A1, PATE2, SAMD14, MEX3B, TM4SF4, ZNF710, OGDHL, ZNF821, ATAT1, TNRC6C, GLP2R, AADAC, SMARCE1, KCNH8, TULP4, TMEM39B, MAP3K19, PDZRN3, ACVR2A, DBNDD1, HNRNPA0, KLHL14, DDX4, UTP14C, SHISA7, OTOR, FABP5, ADAMTS7, CMKLR2, NONO, MAB21L1, OR8G1, NT5C1B, CCDC171, GMEB1, GPC6, FCGBP, SLA2, RNF38, MAD2L2, PARP10, MROH9, ZAR1, SCUBE3, MSH6, ZNF846, MTF2, FAAP100, NCAPG2, IRAK4, LARP7, ANKRD52, CNGA3, MOV10L1, C19orf44, DRC9, NOS2, DLK1, DRAXIN, HYCC1, TMEM229B, ZNF761, TEX44, ZFP64, NCBP3, NSUN7, MKRN1, TAF6L, UBE2J2, NLRC3, MAP1B, PTPRO, GUCD1, DCHS1, ADRB3, TGFBR3L, PRSS41, CCER2, SACK1B, ZFHX3, BHMT2, ATP4B, ADAMTS10, STK38, SOST, MUC2, SASS6, TAX1BP3, PCYOX1L, ZNF676, PDZD4, SPMIP8, GTF2A1, SLC25A21, ATP6V1C2, CXCL17, FARSA, FJX1, KLHL1, CFAP58, CNOT2, SLC11A1, SGCD, PMEL, SCRN2, GMEB2, FIRRM, NASP, OTOGL, TSPAN18, MAST2, JAG2, MLF1, NCKAP5L, MEIS3, MT-CO2, FRMD3, ZBTB12, CTTNBP2NL, TRIM6, EGFL8, RPL15, SLC3A1, HOMER3, FBXL19, WNT5A, CABLES2, KYAT1, WHRN, GGA2, IRX1, MT-ND6, ZSCAN21, ZNF358, PELI3, NUP98, SKA2, ZNF711, MT-CO3, LCK, ERC1, TMEM200A, ZSWIM6, CD1D, ZBTB10, CLMP, ASB2, TCEAL7, TMUB1, HNRNPD, ZC3HC1
